Paper: PMC6771404
Source: Rummagene, which extracts columns of genes from supplementary tables. Genes are given as human symbols even where the study used another organism, and not in the table's order.

Column: supp_gr.252981.119_Supplemental_File_3_XX-v-XY_siggenes.txt--genenames; supp_gr.252981.119_Supplemental_File_3_XX-v-XY_siggenes.txt--GENEID
Caption: Supplemental Material
Genes (164): AIFM1 ALG13 ATG4A ATP6AP2 CA5B CDK2AP2 CETN2 CGB8 CLTRN CMC4 COX7B CPM CSAG1 CT55 CTAG2 CUTA CXorf49 CXorf49B DAZ1 DDX3X DDX3Y DDX53 DKC1 DNAJC17 EIF1AX EIF1AY ERCC6L FGF7 FOXR2 FUNDC2 GAGE12J GAGE2E GATB GCNA GLA GRIN2A H2BC12 HCCS HDAC8 HMGB3 HNRNPH2 HSD17B10 HUWE1 IL13RA2 KDM5D KDM6A KIF4A KLHL15 LAS1L LRRC27 LY9 MAGEA1 MAGEA10 MAGEA12 MAGEA2 MAGEB2 MAGEB6 MAGEC2 MAPK8 MCTS1 MED12 MICA MMGT1 MORF4L2 MOSPD1 MVB12B MXD1 NDUFA1 NDUFB11 NKAP NLGN4X NME3 NONO NRP1 NSDHL NXT2 OFD1 OGT OTUD5 PAGE2 PAGE2B PAGE5 PASD1 PDE9A PDHA1 PDZD11 PGK1 PGRMC1 PIGA PIN4 PLB1 PNMA5 PQBP1 PSG4 PSMD10 PTPRE RAB9A RBM3 RBM41 RBMY1A1 RBMY1B RBMY1E RBMY1J RHOXF2 RNF113A RNF130 RPL10 RPL36A RPS4X RPS4Y1 RRAGB RTL8A SCNN1A SLC25A5 SLC25A53 SLC6A11 SPIN4 SSR4 SSX1 SSX2B SSX4B STAG2 STEEP1 SYTL2 TAF7 TAF9B TDRD12 TEX11 TF THOC2 TIMM8A TKTL1 TMEM123 TMEM223 TMSB4Y TRAPPC2 TSPY2 TSPY3 TUBA3C TXLNG UBA1 UBE2A UPF3B USP9X USP9Y UTY UXT VBP1 VCF2 VCX VCX2 VCX3A VCX3B VCY VCY1B VMA21 WDR45 XAGE3 YIPF6 ZFX ZFY ZNF354C ZNF577 ZNF614
